Source: Rummagene, which extracts columns of genes from supplementary tables. Genes are given as human symbols even where the study used another organism, and not in the table's order.

Genes (5): ATG10, NOD2, ATG2B, ATG16L1, ATG5
Column: 12885_2022_Article_9214.nxml--GENE
Caption: samples by standard phenol–chloroform procedure. Six polymorphisms in five genes involved in autophagy (ATG2B rs375960**1**)  Autophagy polymorphisms analyzed in the studyATG2BATG5ATG10ATG16L1NOD2

Paper: PMC8818195
